Gene lists read by software from the paper's tables and supplementary files (Rummagene). Names were converted to human gene symbols, whatever the organism studied; row order is not kept.

Genes (43): S100A9, PTPRC, CD79B, IL1B, LYN, LAP3, CTSD, THBS1, CD79A, CD14, CD37, RUNX3, HLA-DPA1, IFITM3, CD52, CD86, HLA-DMA, CHI3L1, CD74, CST7, GNLY, TREM1, DUSP1, HLA-DRA, RPN2, CXCL16, BCL2A1, FCER2, CXCL8, CD247, RGS1, CD6, CCL5, HLA-DQB1, CD5, JUNB, IL32, CD69, NAMPT, ICAM1, IER3, AQP9, TLR2
Column: fimmu-16-1629310.nxml-Table_2-Genes

Genes (44): CCL20, BCL11B, ARL4C, CCL2, BLNK, C1QB, AOC3, BTG1, B3GAT1, ADGRG3, ALAS2, AZU1, BIN2, BPI, CCL13, BTLA, BCL2, BAX, AURKB, BLK, CCL3, C1QA, ANXA5, BACH2, ADGRE1, CCL4, CCL17, CCL1, BCL6, CCL22, CBLB, APOE, BIRC3, CCL19, APOBEC3G, CASP5, CCND2, VSIR, ARG1, AIM2, BCL2A1, ATF6B, CCL5, AQP9
Column: DataSheet1.pdf-0-ADA

Genes (44): CD5, CCR4, CCR9, CD34, CCR10, CD247, CCR5, CD300A, CD27, CD3D, CD244, CD28, CD4, CD52, CD48, CD2, CCR8, CD33, CD163, CCR7, CD22, CD160, CD6, CD1C, CD38, CD36, CD24, CD3G, CD14, CD44, CD274, CD209, CD1A, CD7, CD70, CD200, CD40, CD3E, CD1B, CD37, CD63, CD69, CCR3, CCR2
Column: DataSheet1.pdf-0-CCR1

Genes (44): CX3CR1, CNTNAP3, CR2, CNOT2, CTSD, CST7, CXCL16, CLC, CD79B, CSF2, CTLA4, CXCL11, CD8B, CXCL2, CD9, CD74, CXCL8, CXCL3, CXCL10, CMKLR1, CD80, CD86, CLEC10A, CHI3L2, CTSW, CEACAM8, CXCR3, CD8A, CTSG, CXCR1, CHI3L1, CLEC4E, CD79A, CXCR4, CPA3, CXCL1, CXCR2, CLEC4D, CMTM2, CXCL13, CXCR5, CXCL9, CSF3, CXCL5
Column: DataSheet1.pdf-0-CD72

Genes (44): GNAI2, FCER1G, FUT4, F13A1, ELANE, GAB2, FOSL1, EGR1, EOMES, FYB1, GZMB, FN1, FOXP1, FOXO1, GAPDH, FCGR3A, DEFA3, NIBAN3, GIMAP2, DPP4, GZMA, GIMAP5, FYN, EBF1, GNLY, FOXP3, FLT3, DUSP2, FASLG, EGR3, FCN1, F5, DUSP1, FTH1, FCER2, RIPOR2, DOCK8, DEFA4, EPX, ENTPD1, DUSP4, FAS, FOSB, FCER1A
Column: DataSheet1.pdf-0-CXCR6

Genes (32): ICAM1, IFITM2, GZMK, IL17F, HLA-A, IER3, IL13, IKZF1, IL12A, IL15, IL12RB2, IL15RA, IFITM3, HLA-DRA, IL18RAP, IFNA1, IL1R2, IL17A, HLA-DMA, IL18R1, ICOS, HLA-DQB1, IGBP1, IFNGR1, IL12RB1, HAVCR2, HLA-DPA1, IL1B, IL18, HMMR, IKZF2, IFNG
Column: DataSheet1.pdf-0-GZMH

Genes (44): IL32, KIT, IL21, IL25, KLRF1, ITGA4, IL3, IL22, IL2RA, ITGAM, IL2RB, KLRK1, JUN, IL4, IL9, IL6, KLRC3, IL1RN, IL2, IRF4, KLRB1, LAIR2, ITGB2, KLRC1, IL23R, IL5, IL31, IL4R, KLRG1, JCHAIN, KDELR1, LAG3, KCNE3, LAMP1, KIR2DL1, IL33, PCLAF, IL3RA, IL7R, IRF8, JUNB, ITGAX, ITGAE, KLRC4
Column: DataSheet1.pdf-0-IL1RL1

Genes (44): LTB, PASK, MITF, LGALS1, NCAM1, LYN, LIPA, LAP3, PCNA, PIK3AP1, PMCH, PAX5, MZB1, LIF, MKI67, MME, MCM2, NAMPT, PDCD1, LAT, PIK3IP1, LY86, MS4A1, LRRC32, NCR3, LGALS3, MMP12, LEF1, LILRB4, MYC, MCM4, PDIA4, PDIA6, LAT2, MGST1, NKG7, NRP1, LCK, LGALS9, NT5E, MMP9, NINJ2, LTA, PI3
Column: DataSheet1.pdf-0-LAMP3

Genes (44): RNASE6, RUNX3, QPCT, TCL1A, TLR7, SNCA, THBS1, STAT1, TCF4, TIGIT, PSEN1, STAT3, STAT6, RORC, PTPRC, STAT4, TLR9, PRF1, TGFB3, SPP1, RNASE2, RGS1, THBD, TARP, RORA, S100A10, SLC25A37, TGFB1, MYO18A, PRDM1, S100A12, SELL, SLC7A7, TLR2, TGFBI, TCF7, PTGDR2, TLR8, RPN2, PTTG2, SELPLG, S100A9, TBX21, STAT5A
Column: DataSheet1.pdf-0-POU2AF1

Genes (34): VNN2, TREM1, ZBTB16, NCOR2, TXK, TNFRSF9, TNFSF10, TNFRSF8, VSIG4, TNFSF8, VMO1, VPS28, TPSAB1, VPREB3, TNFSF13, TRIB2, TNFRSF17, TNFSF14, TYMS, TNFSF13B, TNFRSF13C, ZBED2, TOP2A, ZNF683, XBP1, TNFRSF4, VEGFA, TNF, TRAT1, ZAP70, YBX3, TNFRSF25, TSPAN32, UBE2C
Column: DataSheet1.pdf-0-TMEM97

Paper: PMC12518106
